Paper: PMC7619608
Source: Rummagene, which extracts columns of genes from supplementary tables. Genes are given as human symbols even where the study used another organism, and not in the table's order.

Column: EMS218174-supplement-Supplemental_Publication_Material.pdf-168-Gene
Genes (11): ACE, ADRA2A, ADRB1, ADRB2, HIF1A, JUN, KCNH2, KCNJ2, LTA4H, MMP9, PPARG

Column: EMS218174-supplement-Supplemental_Publication_Material.pdf-238-Gene_name
Genes (51): ABCB1, ACE, ADRA1A, ADRA1B, ADRA1D, ADRA2A, ADRA2B, ADRA2C, ADRB1, ADRB2, ADRB3, AGTR1, AHR, AOC1, ASIC1, ASIC2, ATP1A1, BDKRB1, CA1, CA12, CA2, CA4, CA7, CA9, CACNA1A, CACNA1B, CACNA1C, CACNA1D, CACNA1F, CACNA1G, CACNA1H, CACNA1I, CACNA1S, CACNA2D1, CACNA2D2, CACNA2D3, CACNB1, CACNB2, CACNB3, CACNB4, CACNG1, CALM1, CFTR, CHRM1, CHRM2, CHRM3, CHRM4, CHRM5, ESR1, ESR2, GJA1

Column: EMS218174-supplement-Supplemental_Publication_Material.pdf-238-Gene_id
Genes (50): ABCB1, ACE, ADRA1A, ADRA1B, ADRA1D, ADRA2A, ADRA2C, ADRB1, ADRB2, ADRB3, AGTR1, AHR, AOC1, ASIC1, ASIC2, ATP1A1, BDKRB1, CA1, CA12, CA2, CA4, CA7, CA9, CACNA1A, CACNA1B, CACNA1C, CACNA1D, CACNA1F, CACNA1G, CACNA1H, CACNA1I, CACNA1S, CACNA2D1, CACNA2D2, CACNA2D3, CACNB1, CACNB2, CACNB3, CACNB4, CACNG1, CALM1, CFTR, CHRM1, CHRM2, CHRM3, CHRM4, CHRM5, ESR1, ESR2, GJA1

Column: EMS218174-supplement-Supplemental_Publication_Material.pdf-239-Gene_name; EMS218174-supplement-Supplemental_Publication_Material.pdf-239-Gene_id
Genes (41): GPR35, HIF1A, HTR1A, HTR1B, JUN, KCND3, KCNH2, KCNJ11, KCNJ2, KCNJ4, KCNMA1, LTA4H, MMP2, MMP9, NDUFC2, NPPB, NR1I2, NR3C2, PDE1A, PDE1B, PLAU, PPARG, REN, SCNN1A, SCNN1B, SCNN1D, SCNN1G, SELE, SFRP4, SLC12A1, SLC12A2, SLC12A3, SLC12A4, SLC12A5, SLC6A4, SLC9A1, SMPD1, TNNC1, TNNC2, VCAM1, VEGFA

Column: EMS218174-supplement-Supplemental_Publication_Material.pdf-247-gene
Genes (6): CACNB4, CALM1, KCNH2, KCNJ11, NR3C2, PDE1B

Column: EMS218174-supplement-Supplemental_Publication_Material.pdf-252-gene
Genes (7): CACNB4, ESR1, ESR2, GPR35, KCNMA1, NR3C2, PLAU

Column: EMS218174-supplement-Supplemental_Publication_Material.pdf-253-gene
Genes (7): SCNN1A, SCNN1D, SLC12A1, SLC12A2, SLC12A3, SLC12A4, SLC9A1

Column: EMS218174-supplement-Supplemental_Publication_Material.pdf-266-Gene
Genes (6): CACNA1I, HIF1A, PPARG, SLC12A1, SLC9A1, VEGFA
